Paper: PMC6540606
Gene lists read by software from the paper's tables and supplementary files (Rummagene). Names were converted to human gene symbols, whatever the organism studied; row order is not kept.

Column: fonc-09-00410.nxml--Primer_name
Caption: per well, in a 96 well multiplate. Primers sets for qRT-PCR are summarized in **Table 1**  Primers sets for qRT-PCRHOUSEKEEPING GENETBPONCOGENESAKT1BCL-XLMETMYCEGFREPCAMERBB2STAT3BRAFBIRC5TUMOR SUPPRESSORSFAS/CD95PTENFHITTP53P14ARF
Genes (14): STAT3, CDKN2A, TP53, MYC, TBP, ERBB2, AKT1, FHIT, EGFR, BIRC5, EPCAM, PTEN, BRAF, MET
